Paper: PMC5288201
Gene lists read by software from the paper's tables and supplementary files (Rummagene). Names were converted to human gene symbols, whatever the organism studied; row order is not kept.

Column: oncotarget-07-53502-s003.xlsx-SAM_Gene_sets_Output-Unnamed_1
Caption: glutathione metabolism, metabolism of xenobiotics, drug metabolism, biological oxidations, glutathione conjugation, Phase II conjugations (**Suppl. Excel 2**)
Genes (1738): TDO2 DCK SYMPK MRAS RAD50 PPP2R2C CACNA2D1 EEA1 METTL6 MAD2L1 ACADS CCNA2 GAPDHS RDH10 AHCYL2 SLC38A1 U2AF2 SMUG1 CLDN23 BIRC5 NSD1 TIRAP GRIA3 AK7 RAC1 GSTZ1 TJP2 ZBTB17 ITGB1 ODF2 IMPDH1 SMAD3 GAB1 HUS1 RIPK3 CDH3 XRCC1 LAP3 HS3ST2 TLR7 DNA2 POLD1 FGF16 HIBADH AHCYL1 FGF1 CDH2 TPH1 ACAA2 PSMD12 SSNA1 PABPN1 MAPK11 SUPT16H UGDH HSPA2 CDK5RAP2 NCALD HMGCS2 FBP1 GSTA4 PNP RDH11 CDC25A PLK1 EXTL3 CBL ADSL NUP37 PPP2R5A TARS2 NUP214 CSTF3 PDE6B SMURF2 PRKCB LAMA4 NSD2 ACAT1 NUDT21 NUP54 KIF23 CALM3 EP300 TUBG2 GUK1 LCMT2 CPSF2 CTNNA3 AKAP5 CENPK GSTM5 CKS1B HS3ST1 DYNLL2 PAK4 B2M GINS2 PSMD2 AARS2 CYP19A1 CREB1 PRKDC PPM1D CTNND1 POLA2 POLR1A UBE2E1 TTK RPE65 POLR1H HS3ST3B1 MTMR7 CTNNA2 RANGAP1 PDE4B POLR2A PSMC1 DUSP6 FANCD2 DGKE CEP152 UBE2I NANOG PDE8A PCF11 NUP35 SETD1B IGF1 PCCB CLDN3 MNAT1 APEX1 AK3 POLR1D MAP2K3 GCDH FANCL CREBBP NARS2 CAB39L CCND1 CTNNA1 CDH18 FGF5 B3GALT6 CACNA2D3 ERCC5 PKMYT1 TAOK1 BDH2 ALDH3A2 CDC14B LY96 CLDN14 CNDP1 MAT2B DUSP7 EDNRB ELOC TAB2 KEAP1 SIGIRR MAGI1 NT5C1B SERPINB5 GOT1 RNMT TBCB MGRN1 CYP1A1 TCAP NHLRC1 ALYREF GSTO2 EGFR DSN1 GTF2A1 RPS6KB1 AK5 DLD MAT1A HMGCS1 PRIM1 E2F2 PSMB8 MLYCD CXCR4 PRKCZ ACTN2 NFYC PRKACB CENPL MDM4 MYH10 POLR3H VARS2 AASDH FGF18 TRMT11 RAF1 TCEA1 ENTPD2 RBL1 DTYMK CDKN1C SMC1A RAD1 TUBA4A ABL1 BAD TRAF6 GCK GUCY1A1 EIF4G1 CBS POLR1B MDH2 MLH3 PAK6 MAPK12 TUBA1A FGF7 UBOX5 CDC27 RNASEH2B CSNK1E GNB3 GADD45B NUP160 IDH2 GNAI1 POLR3C SSBP1 POLR3K SYN1 CCND2 TNNC1 INSR PARD3 TINF2 RPRM WWP1 TNNT2 HSP90AA1 PLCG1 UBE4A RPS6KA1 NSL1 GMDS NEO1 CDC42 CYP11B2 FAH PPP3CC CYP24A1 NGF TUBGCP5 DGKG TLR5 CTSB CENPN PICK1 PHPT1 CDH15 RPS6KA6 NUP205 ALDH6A1 AANAT DYNC1I2 SLC28A3 UCK1 TAB1 ENTPD3 XAB2 PLCB1 ERCC2 GSTK1 KMT5A POLR2C NTHL1 GADD45A ITCH MYH7B KRAS FAS ALDH1A2 CD82 SESN2 EIF4B SARS2 SETD2 SNAP25 CBLB GPX4 NT5C2 NUP153 ERCC6 CNTRL UBE2C REV1 GRIP1 UBE2E3 AP2B1 FANCG DDB2 IMPDH2 PDE4D UPP2 XPO1 CDH1 NAT1 DBH CYP26B1 PSMB4 IKBKG CCNT1 MTOR PML AHCY CLIP1 CSNK2A1 POLR2J ERCC6L MYL10 ANPEP TAT PSMB5 POLH SMC1B HARS2 SFI1 GNG11 ZWILCH NSD3 TAF11 ADCY6 CAMK2D PSMC5 PRKAA1 PPP2R5D TNFRSF10B PSMD10 NECTIN1 CPAP FGFR1 MYL11 POLB PFAS AUH CDC14A CACNA1E PKLR XDH CCNG1 PCK2 RB1 UBE2W RBSN NUP88 NME4 JAM3 RAB3A PGK2 PSMB2 MYOD1 RPS6KA2 TLR8 MAP3K1 PSMB7 HK2 PPIL2 RUVBL2 KLRC3 CD8A ANAPC11 UBE2L3 TLR2 STAG1 GNG8 CPSF7 GTSE1 POLR1E PDE1B SCLY GTF2F1 KIF18A AKR1B10 PIK3CB CYP2W1 PTPRR MYH2 GNAS ZWINT PGK1 BIRC2 CYP17A1 EEF2K GTF2H3 POLR2K FBXW11 UBE3A TDG POLE4 RAN BDH1 RNF7 KNL1 REV3L GCLM NECTIN3 BST1 NRG1 CENPT SPAG9 SMAD4 PPP3R1 CDC23 TSC1 CEP72 GTF2E2 HDAC2 CLDN8 KNTC1 PSMC2 CDH11 CPLX1 SP1 TLR6 TUBB3 CSTF2 PIK3R2 UPB1 FNBP1L NPR2 B3GAT2 DGUOK TYRP1 ANAPC2 CDKN2B UBE2O POM121 TERT NUP98 CDK6 CHEK1 SGO1 HADHA SLC6A3 RPA2 HDAC1 SULT1C2 CASP8 TAF1 KIF2B CEP135 FGFR4 PPP2R5B PSMD9 HS6ST2 PTPN11 CD180 DMD NDST4 PERP FGF2 GIT2 DLAT CLASP1 RPA3 ANAPC13 DICER1 CTNNB1 TSC2 NFYB CTPS2 ITPR2 SPC24 SUPT4H1 SFN ENO2 ZW10 DGKD FGF22 MYH3 HERC2 GRIP2 B9D2 POLD4 GMPR BAX POLR3G ERCC4 BCL2L11 UBE2J2 CHEK2 GAD2 FGF8 FMO3 UBE2M CDCA8 PNPT1 ALDOA TUBGCP6 CLDN2 PSMC3 PRKAG1 TUBB1 CLDN5 GMPR2 DES HSPA1A MGST1 SOS1 NT5M NBN CCNB1 LCMT1 IVD CACNG8 APRT FGF23 MKNK2 MBD4 CLASP2 CEP250 NMNAT2 NPR1 SLC1A7 CUL7 JUP UBE2G1 GLRX GRIA2 TAF9 ACSM1 GDA CTTN GUCY1A2 AMPD2 NFKBIB GNG3 ADAM12 CBLC RPTOR RHOBTB2 VHL PRIM2 TICAM1 ADCY1 E2F3 PIDD1 MYL9 PTTG1 TBXAS1 DGAT1 NUP210 CLDN4 GRIK3 DOT1L CDK4 PIAS3 MAPK8 GNGT1 DCTD NUDT12 CENPP TUBB2A NFKB1 AASS AIRE MID1 DCTN2 DAG1 ALDH5A1 NT5C TUBGCP4 CEP78 HMGCL GLS UBE2Q2 TLR4 ACD EHMT1 TYMS NFKBIA MCM10 ADH4 CLDN12 CACNG3 CYP39A1 GRB2 ENPP3 IDO2 CTSS PSMA4 HS6ST3 RBM8A IDH1 OXCT1 CENPF CLP1 PDE7A CASK PRKAB2 BRCA1 PSMD6 GNB1 TPM4 HUWE1 NME7 EI24 ALMS1 NMNAT3 ALKBH2 CYP2E1 PAK2 MLST8 UPF3B AOX1 SPC25 AKT2 FBP2 PFKP ATM NHP2 AK2 CADM2 TERF2 TMOD1 G6PC2 MAPK1 ITPR3 CADM1 CACNA1B ANAPC7 POLR2D SYN2 MPG H2AZ1 GSTT1 PPP2CB SSRP1 RNPS1 TXNRD2 TEK TRIB3 CDK9 PDE9A GTF2F2 CDC45 CDC16 GTF2H4 NNMT DPYS CDH10 SERPINE1 GNAI2 MAGI2 FBXO4 PMAIP1 CYP46A1 ACSM3 RRM2 PLCB3 TNNI1 NDST2 CCNH GUCY2C CUL1 GLYAT AACS MYC CACNA1A ITGA1 NUP133 MAP2K6 MCCC2 DHRS4 NDE1 PTGS1 ENPP1 FMO4 DHX38 MYBPC1 RFC1 SULT2B1 SLC25A1 UBE2B IGSF5 PSMF1 SLC17A7 MRE11 KMT5C UGT2A3 NDST1 GSTM1 CAT STRADB MLH1 MAP2K4 FANCI TPM1 MAGOH GALM REC8 UCK2 SDCCAG8 GPX7 POLE3 PRKAA2 CENPI TXNRD1 DUSP3 AKAP9 PDE8B GORASP1 FANCB PRUNE1 CSNK2B GSTM2 KYNU BBC3 MUTYH DPYD NFX1 NEDD1 GNG4 MGST2 PTK2 CEP43 FOS FGFR2 ABAT SLC29A1 CSNK1D FANCC FBXW7 NUP58 PATJ MAPK14 SKA1 GRIN1 MEF2B EGF PIPOX PLCB2 GSR CLDN7 PAICS CTH SAE1 ELK1 PSMD5 PDE6H PSMA1 CEP164 IRAK4 BRCA2 SLC18A2 TERF2IP TUBGCP3 CDH13 CYP27B1 MYL3 ADCY10 TGFB2 TPMT DUT CEP290 CUL5 GLUL RHEB NTN3 MSH2 SLC1A3 SULT1A1 PDE6A BMF CLDN9 PSMD7 NELFCD DKC1 HSPA4 UGP2 DET1 GPX2 USP1 PGAM1 DLST DGKQ LIG3 TPM2 PDPK1 AASDHPPT POLR3B CALR SLC1A2 CEP63 AK1 ASH1L MYH11 NELFE PRKCI DCTN1 TUBGCP2 UBR5 GART SLC29A2 MTR MCM3 SMC3 ADA UBE2G2 GTF2H1 RNGTT CAMK4 KLHL9 FMO1 CDK2 PSMB9 ATIC ACAD8 H4C11 TBCA RPS6KA3 GCLC MYH8 MEF2A GPX3 PAK3 TNNT3 LBP CLDN22 ANGPT4 GMPPB PPP2R2A CDH6 NMNAT1 CENPQ NUP42 ACTG1 NCBP2 PGD ANAPC4 SUV39H2 TBP ENTPD4 CYCS NECTIN4 MAPK9 RDH12 MGMT SYN3 ATR CDK11B KL TH OGG1 CDC40 CDH4 BCKDHB DAGLB UBE2A MYBPC2 MCM6 RNASEH2A FGF10 CAMKK1 GRIN2C FGF9 PRKACA PDE1A ADGRB1 NDST3 OPLAH BCO1 CDON UBA7 MYL2 KLHL13 ACTN4 GSTM3 YES1 POLR2H RANBP2 GAD1 SOCS3 FARS2 CDK1 CD74 PLOD3 ACSS2 PAPOLA NUP85 CCNA1 MAD1L1 ENTPD5 PMM1 GGT7 COP1 PCM1 UBE2N MIS12 TCF4 HK3 EDNRA TAF6 CD4 YWHAZ GNAL DCT CDKN2C BIRC6 ENTPD1 MCM7 GRIA4 FEN1 ALDH3B1 ADCY4 GFUS RARS2 MAPK7 DGKA HADHB TFDP1 CALM2 TXNDC12 TJAP1 RPS6 ANAPC10 HS6ST1 RIPK1 MAOB KARS1 SHISA5 CENPE TAF4B SORD GGT6 GNG12 PAK5 FPGT CDH8 PSMD14 FZR1 SLC25A10 NELFA AMPD3 WARS1 BPGM NUDT5 GPX1 ADH5 NME5 IFNA4 TK1 CAD ADCY5 GSTM4 GRIK5 CASP3 CACNB2 AOC3 CCNT2 FRS2 MYOG MYL4 POLR2I SMAD2 FBXW8 XPA FGF3 SULT1E1 SEPHS2 STAG2 PLK4 UBE2J1 OCLN ITPA GOT2 CDH7 BIRC3 RUVBL1 INMT E2F4 FHIT MEF2D GTF2A2 UBE2D3 DCTN3 CUL4B NME1 TLR1 EXT2 EXTL1 AP2M1 CAB39 PMS2 DYNLL1 XPC CDKN1A MMUT ADH7 CETN2 AURKB KIF2C SLC25A11 NAMPT HSD17B10 NT5E HERC4 TNNT1 KIF20A PFKL DYNC1H1 HSPA8 PARS2 TJP1 PPM1A LIG1 UPP1 MCCC1 RAD52 UBE3B SESN3 GTF2H2 YWHAH H2AB1 CYP1A2 PRKCA ELL HSPA1L LGMN IFNA5 SMS PXN MPI TFDP2 CDT1 CDC6 CD38 TPM3 TUBB4B PPP2R2B RDH16 POLR2G HEMK1 XRCC6 MGLL LDHB HPD SETDB2 SPDL1 ACSM5 UBE2L6 UBE2S CYP2U1 CENPC MYH14 TRIM37 UMPS GSTA2 GRIK2 CENPU PIAS4 RFC2 TBK1 OFD1 UBE2D1 NEDD4 CUL2 ALDOB HK1 UBE2H IRAK3 E2F1 SUPT5H IARS2 TJP3 CDC25C PIAS2 NEK2 PCNT NFKB2 RAD21 PTGS2 HGD PPP2R5C BTRC ESPL1 BUB3 ACTN1 FANCE EPHX1 PDE6D GNB5 SLC1A1 BCL2 CANT1 NEDD4L GRIN2D TBCE CYP7B1 MKNK1 PCNA ADCY7 DAGLA PPP2R1B ENO3 RFXAP HERC1 MTMR1 RAPSN ECSIT NFYA BID RAB3B ALLC CLDN16 ALDH3B2 ACADSB CGN WEE2 CCNE2 GMNN CEP41 SETD7 PSMB1 LDHA CHUK LIG4 SULT1B1 SLC22A2 ALDH1A1 PSMA7 PPP1CC NUP62 SMURF1 SLC25A12 SLC25A13 CUL4A PFKM TPO AHCTF1 H2BC21 CLDN10 CKAP5 THBS1 HAUS2 CACNB4 IFNA2 RPS6KA5 ECHS1 PSMB10 NUDT9 PTEN GNGT2 CENPO EXO1 CLDN11 PSMA5 CIITA TYR CPSF1 PRPS1 EDN1 CCNB2 MYH7 CRB3 POLR3GL OGDH MPDZ PDE1C GAPDH FBXO2 ACTR1A AP2S1 RNASEH1 FANCM ACTA1 UBE2R2 TUBB6 NEB IRS2 SRRM1 TAP2 B3GAT1 MSH6 MSH3 NUDT2 FGF20 RCC2 NME2 NADSYN1 MYH1 ATF2 ODC1 MAOA NINL RANBP1 EHMT2 CARS2 LRAT IKBKB ACTB CLDN15 CDC20 CAMK2A NT5C3A RFC3 BUB1 PIAS1 IGFBP3 POU5F1 GTF2H5 ALDH9A1 XIAP SEH1L CACNG4 PARD6B PPP2R2D CCNG2 PALS1 TNNI2 TAF5 FBXO5 PFKFB3 GTF2E1 RAD9B HAAO TAP1 PIK3R1 GLCE FMO5 RHOA B3GAT3 CTPS1 TPR NME6 GSK3B UCKL1 ERCC1 UBE2Z FANCF SEC13 ALDH7A1 KHK CLDN18 GNG5 AFMID POLR3D UBA1 PRKCH CYP1B1 GINS1 RAB13 TAB3 PAFAH1B1 ITGB3BP F11R ADSS1 SMOX PSME2 ALDH3A1 DDC LARS2 CHRNA1 NEFL MGST3 MDH1 CMPK1 MAP2K7 PARD6G PSMA6 POLD2 RFX5 STEAP3 GNAI3 RCHY1 EIF4EBP1 MAPKAPK3 CLDN19 CYP26A1 SOCS1 PARD6A PTGIS ADCY2 MAPK3 PSMD8 ZBTB32 RBX1 INCENP DLG4 NECTIN2 WARS2 RAE1 CACNA2D2 FCSK TBCC MDC1 HSP90AB1 PRKAG3 POLA1 DGAT2 CEP70 CMPK2 NSF UBE2T GSS GMPS TPH2 CCNB3 E2F5 PDE5A LTA PDE2A FMO2 AURKA NUP93 GNB2 STX1A APAF1 PDE3A CAMK2G UBE4B POLR2F CD14 MCM5 PNMT RRAS2 TNNC2 EHHADH POLR2E PRKN GSTP1 PSMB6 CUL3 SETDB1 UBE2K IRS1 SLC35D1 MYD88 H2AX PSME3 AFDN CYP11B1 PDE6C PSMA2 ENTPD6 PALB2 FGFR3 PDHA1 TUBG1 CYP11A1 PDE3B SESN1 PPAT CYP7A1 ALDH2 MTMR6 TAF13 PAPSS2 GNG13 PDE11A ATF1 RASGRF1 B4GALT7 CDH9 ACTN3 NUP43 GSTA3 MAD2L2 ADCY9 SOX2 PDIA3 RRM1 CSTF1 CADM3 CDC7 YBX3 EARS2 SLC18A3 CYP2R1 RIMS1 RRM2B LAMA2 MAP2K2 MYL7 WRAP53 UBE2E2 DVL1 CDC26 RBBP8 TGFB3 STRADA ACAT2 ANAPC1 POLR1C MIF UBE3C DBT TCF12 TAF12 GSTT2 BCAT1 PSMB3 EXTL2 WEE1 GNG10 PSMA3 ANGPT1 NUP188 GRIN2A XRCC5 RBL2 ALDH1B1 TLR3 IFNA1 DGKB STK11 YWHAG ACHE SYVN1 DARS2 GUCY1B1 PGAM2 IDO1 CACNG2 NDC80 FANCA RPS27 ALDH1A3 POLD3 PSMC4 XYLT2 TMLHE MYBPC3 CDK7 PIK3R4 CCNE1 CCND3 L2HGDH PCCA RAD23B CDA SETMAR MTMR2 MAT2A SHC1 EIF4E IFI30 TDP1 SLC5A7 EXOC4 NCBP1 KMT5B XPO5 PSMD13 TGFB1 PAK1 DOK1 TCF3 CYP8B1 HSPA1B H4C8 PPIA MCM2 CYP4B1 DLG3 HS3ST3A1 MARS2 TUBA1B ELOA POLR3A WWP2 PDHB ADCY8 MAGI3 DBF4 CHAT NRAS NUF2 POLE GPX5 NRG2 RFC5 GNG7 DOK2 PGM2 NUP155 G6PC1 SLC1A6 CDKN1B TNNI3 ALKBH3 CCNO TAF10 IKBKE TTN PRKAR2B CHRM1 CENPH GSTO1 GRIK4 IRF3 SUV39H1 CALM1 MYH6 DGKZ ACSS1 STXBP1 RDH5 BANF1 IRAK1 PRKCE HIBCH DHDH PAPSS1 YWHAE PFKFB2 AGT ANAPC5 STUB1 UBA3 HERC3 TAPBP MUSK EXOC3 CDKN2A CPSF3 NDEL1 CDH5 PDE7B ALDOC CENPA RPA1 PFKFB4 CSNK2A2 UBA2 PRKCD ACADM FGF4 DHFR PSMD4 PDE4A RFC4 POLE2 GNG2 NAT2 KIF2A GRIA1 GTF2B MCM4 GINS4 CANX MAP3K7 MAPKAPK2 NELFB NUDC YARS2 PSMD1 PSMD3 CASP9 UBE2D2 HS2ST1 PLOD1 LY86 KMO MAPRE1 PMM2 DGKI GGT1 CDC25B PKM CACNB1 SRC SRM PRPS2 AADAT BOC QPRT GMPPA DGKH NUP50 AP2A1 MCEE RELA PSIP1 AMPD1 TK2 PIK3C3 THEM4 AAAS DGCR8 AP2A2 NADK RFXANK CLSPN PDGFRA KLRD1 MDM2 UBE2U DHODH NGFR UBE2QL1 JUN MYF6 PRPF19 LDHC TPI1 CYP2S1 CEP76 VAPA RNASEH2C MCM8 RAD51 RAD17 CENPM LLGL2 CLDN1 JAM2 MAPK10 PFKFB1 ITPR1 CYP27A1 FGF6 UNC13B DLG1 DGKK ENTPD8 RETSAT PSMD11 UBE2Q1 CAMK2B HCLS1 PDE10A UTRN PLOD2 ADCY3 GRB14 MYL1 PRKAB1 GADD45G PPP2R1A UBA6 BNIP2 NNT SGO2 BCKDHA MEF2C CTDP1 HADH RAD23A NUMA1 LLGL1 U2AF1 LAMA3 PMF1 SYT1 KLRC1 MYH4 SETD1A RASGRF2 GGT5 DDB1 IRF7 PRPS1L1 ADSS2 GRIK1 CEP192 ELOB ZMAT3 VIM PSME1 SEPHS1 HSPA5 PGM1 CCR5 MYO6 TBCD MYF5 CEP57 CACNB3 PVR MYL12B STAT3 BBOX1 MYH9 AKT3 TERF1 FGF17 GGCT NUP107 CLDN6 SKP2 CDC34 POLR2B PRKAG2 PDE6G PSMC6 PIK3CA AKT1 MAP2K1 POLR3F GRIN2B ERCC3 PCK1 AMOTL1 TLR9 VAMP2 SULT4A1 GPX6 DUSP4 TRIP12 NRG3 ERCC8 TARBP2 EXT1 PDHA2 UBE2F DHRS3 BUD23 BUB1B BCAT2 TUBB2B PPP2CA LDHAL6B GRB7 ADK KLRC2 RRAS PRKCQ ANGPT2 TRIM32 YWHAB GNB4 IGF1R

Column: oncotarget-07-53502-s004.xlsx-SAM_Gene_sets_Output-Unnamed_1
Caption: Excel 2. In addition, an NRF2-regulated gene set, was also enriched in 4NQO-treated samples (**Suppl. Excel 3**)
Genes (12): GSTP1 GCLC HUNK MGST1 PPARG AHSG GSTM1 NQO1 NFE2L2 GSTM3 ESD GSTA3

Column: oncotarget-07-53502-s004.xlsx-Nrf2-regulated_gene_set-Nrf2-regulated_gene_set_1
Caption: Excel 2. In addition, an NRF2-regulated gene set, was also enriched in 4NQO-treated samples (**Suppl. Excel 3**)
Genes (14): GSTA3 AHSG HUNK ESD PPARG CES1 GSTM3 NFE2L2 NQO1 MGST1 PTGR1 GSTP1 GCLC GSTM1
